Paper: PMC5209911
Gene lists read by software from the paper's tables and supplementary files (Rummagene). Names were converted to human gene symbols, whatever the organism studied; row order is not kept.

Column: 12864_2016_3404_MOESM3_ESM.tsv--gnname1
Genes (112): H4C6 PDZD8 BTBD8 MBD1 SPG21 ADSL FAM216A UBA2 RABGGTA ZNF606 SFT2D2 ABHD16A COL7A1 KLHDC2 GSE1 SPICE1 MRPS10 C8orf58 ACTR8 NSUN4 CHCHD2 ST6GALNAC4 MED20 CORO1C C6orf47 TMED4 H2AC8 H4C5 VIPAS39 H4C8 INTS3 EMC3 H2BC12 COQ8B VPS33B OTUD6B CSNK1D FADS1 H2BC11 EDF1 KBTBD4 TNPO2 SIDT2 RPL38 SLC35A3 RRM2 PSEN2 H4C1 SPC25 MIA SF3A2 CTSC TPD52L2 CTNNBIP1 FDFT1 TMEFF1 GLYCTK SMG5 AP5S1 POLA2 OPN3 SMG1 SLC29A1 ERGIC1 VPS51 H4C12 MED8 LRRC42 EEF1D CTBS RPL39L RPS19 H3C12 ANAPC15 VPS45 PWP2 HACL1 CIRBP VAMP8 UQCRQ DTX2 H3C11 PICALM H3C1 FAM117A DDX5 SLC39A1 KRT8 DDB2 PSME4 ARPC5L SAR1A VPS35L PRKAA1 NUTF2 PPRC1 TMEM219 TCF25 RAD18 BCKDK FXN PDZD11 ITCH HDGF TOPORS PPP2R2D SKIC8 PSME1 H3C6 MRPS18C H3C3 MFGE8

Column: 12864_2016_3404_MOESM3_ESM.tsv--gnname2
Genes (114): CFAP44 MRPL24 ST6GAL1 TTC33 TYSND1 GNG5 DNAJA4 SLC71A1 RAB41 USP49 ACP2 MAVS SLC18A2 RAB38 SLC35B1 AMH EMC9 TBX19 RIGI H3C6 BNIP3 ELOVL1 EDC4 H4C11 VPS29 DDX56 H2AC11 H2BC3 UPK3B TMEM258 COLQ H3C7 H3C2 CHML NOLC1 GSE1 GUCA1B HSP90AB1 H2AC13 BTBD8 H4C9 IFT25 BAG6 RPL26L1 VAMP5 NOSTRIN HAPLN3 SYTL2 IL17RB H3C10 HELQ ANKDD1A C19orf18 NOXRED1 TM7SF2 DNAH1 TAGLN CDC42EP2 CTSB FAAH TJP2 RPL35 GATD3 NEMF CFAP53 CD79A PAQR6 H4C8 H4C5 NUMBL TTYH2 PLEKHO1 CAVIN4 KAT8 MC1R SLC27A3 OXTR CRTC2 SELPLG H3C3 IQCK NAPRT ST6GALNAC6 CCAR2 COQ8A RAB4B H4C2 DNAJC5 LRRC69 SGSM3 NDUFS3 DHRS1 LAMTOR1 WTIP KRT5 SEC16A DYNLRB1 PRC1 UCN2 RRM2 FBXW9 ZNF782 LY6G5C POLG2 PHKG1 H2BC17 ASB3 PHPT1 ARL6IP1 PRRT3 TAOK2 FAM174C LEAP2 CLSTN1

Column: 12864_2016_3404_MOESM6_ESM.tsv--human_gn1
Genes (130): MSANTD2 PAFAH1B2 IMP3 PPIL3 FBL G6PC3 HDGF SIDT2 MRPS10 GFOD2 TOPORS ZBTB34 TSPAN4 ZNF750 PAQR8 TRIM3 RNF25 S1PR4 CUEDC1 CELF3 QRICH1 NAXE TAF13 LRRC42 RCCD1 IL40 SPCS2 PSMD11 RXRB FANCG AMDHD2 GUK1 CCDC159 IDH3G PNISR KLK8 ST6GALNAC4 POP5 RNF170 COL7A1 TEX2 FLOT1 ABCD1 ZFAND6 VPS33B NIBAN3 DVL3 PSMD8 CLMP ZDHHC6 B3GALT6 CDK2 SLC35A2 SEH1L CCNL2 SMG1 ZNRD2 VDAC1 LHX6 SLC25A44 TM2D2 PARP6 CDC27 PSME4 OGFOD2 METRN EXOSC8 ACAD8 PNKP BTBD8 VAPB PLA2G12A DGAT1 HSP90AA1 UNG LRRC58 PDZD8 ARF3 CISD2 MED22 TAPBP ZBTB1 YWHAB NFKBIE TBC1D23 CNRIP1 GLTPD2 TMEM219 EXOSC5 ZC3H7B GRK6 DENND2C GABARAP PPRC1 ZNF296 AEN RAB9A SFXN2 MAX CARNMT1 GSTZ1 CLCF1 XPO7 SAMD5 PELI3 ABHD14B ELAVL1 AKAP8L CHCHD10 COX6B1 B3GALT2 MAP2K5 MECP2 KLHL12 PIGZ UBE2M NSUN4 ACTR8 ZDHHC1 BCKDK NEURL2 NUDT14 LSP1 DNM3 NCKAP1L TXLNA IRF2BPL RAB11FIP3 TPD52L2 PIM2

Column: 12864_2016_3404_MOESM6_ESM.tsv--human_gn2
Genes (129): TIMM44 PKM RGL2 PDE1B IFT25 POLR2L SLC18A2 POLR3GL CLK1 PMF1 CDC73 ENKD1 ADAM9 PABPC1L CIPC PIGC TBCD TAGLN ERN1 COL11A2 PRR7 RIGI KAT8 IL17RB SKOR1 CEP192 KLK7 PTOV1 GUCA1B TNNT3 SNUPN THAP1 PDPK1 FNTB MYL4 AKAP8 UBE2D3 SURF6 CCDC28B TUBB SLC35A2 NIT2 VPREB3 CAPN15 AURKAIP1 JAG2 DYRK1B RIIAD1 TIMM17B BCAS2 SLC35B2 COLGALT1 ARL6IP1 ALG5 PLPPR2 ESAM HAPLN2 ARL6IP4 GPR156 ANTKMT NCLN UCN2 GJC2 C5orf15 HPX AP2M1 SPRED3 SRPK3 CASP6 NCBP2 WDR47 TPPP3 WBP1L HSPA2 TMEM91 CDK5R1 FKBP11 GNAS SIDT2 PHF23 DNAJC5 RNF10 PRC1 HDAC5 ISG20 NDUFA8 ST6GALNAC6 FAH HSF1 SPATA25 SASH1 HSP90AB1 IRAK1 RALGPS1 EFHC1 TMED8 RABIF THYN1 GEMIN7 IMPDH2 RAB5B GPR75 UPK1A ACSL5 EHBP1L1 PCBP4 PPP3R1 NPM2 OFD1 MRPS23 BCAP31 NEU3 COQ3 CHMP2A VMO1 FAAH VCP HSPA8 SDF4 BCS1L POLD4 DPP3 MRPL24 RANGAP1 TAOK2 SYNGR2 C9orf40 NOLC1 ALKBH2
